Paper: PMC8616025
Source: Rummagene, which extracts columns of genes from supplementary tables. Genes are given as human symbols even where the study used another organism, and not in the table's order.

Column: biomedicines-09-01606.nxml--Surface_Antigens
Caption: (CD44, CD90, CD105, CD73) and less than 5% were positive for negative MSC markers (**Table 2**)  The number of cells expressing positive and negative surface markers of MSC in cell cultures (passage 2) obtained from the dental pulp of permanent teeth (DPSC) and the periodontal ligament (PDLSC)Positive markers of MSCCD73CD90CD105Negative markers of MSCCD34CD45CD117
Genes (5): CD34, KIT, NT5E, PTPRC, THY1
